Paper: PMC11100832
Source: Rummagene, which extracts columns of genes from supplementary tables. Genes are given as human symbols even where the study used another organism, and not in the table's order.

Column: nihpp-2024.05.10.593571v1.nxml-Table_2-Gene_Symbol
Genes (24): NCF4 INTS9 CIAO2A PRSS16 IDNK PKM EMC6 NDUFC1 PTPRG TSKS ATP5MJ ARNT2 ART5 DYNC1H1 EVA1B PDCD5 POLR2J COX17 JUND TRIM44 SPMIP1 C1orf21 FAM177A1 MRPS14

Column: media-1.xlsx-Table_S3-Transcription_Factor
Genes (284): HOXA11 MYC TBX4 IRF8 ZNF24 THAP5 PRDM1 NFIB XBP1 GATA6 E2F1 ZNF143 MSX2 MGA SOX12 BCL6B HIF1A TBX5 HMGA1 YBX1 KLF3 ZNF384 FOXO3 DDIT3 PRDM4 NR3C1 NFIX TGIF2 RXRA KLF12 MITF HOXA13 RFX1 MTF1 TFCP2L1 NFYC FOXC1 IKZF1 GCM1 GRHL1 GMEB2 TFDP1 FOXJ3 TWIST1 NFATC2 ZHX3 ETV5 NFKB1 ARID5A PPARD ELF3 IRF6 ATF1 NR2F6 REST TEAD4 E2F2 MNT ATF2 TEAD1 MAFF MAFG FOXJ2 NR3C2 SNAI2 CREM TBX2 ZFX SOX18 AHR FOXK1 ZBTB7B KLF6 MSC CREB3L2 NFAT5 CREB3 NFIC TFEC MEF2A HSF4 E2F7 NFYA ZNF219 ZNF350 PATZ1 NR2C2 RFX5 NFE2 ELK4 E2F3 PLAGL1 MEIS1 IRF9 STAT3 ESRRG CEBPD FOXO4 ZBTB33 MEOX2 ATF4 TAL1 LEF1 GATA2 CEBPG ETV4 SOX14 NRF1 GMEB1 NFYB JUNB CEBPA ELK3 FOXF2 GLI3 CTCF SMAD3 ETS2 TEAD3 MYBL2 TCF21 PGR ZBTB18 STAT5B FOSL2 KLF10 TP63 ELF4 TFEB E2F6 STAT1 HBP1 NR2F2 ELF2 EGR1 UBP1 PBX3 FOXO1 TFAP2A ARNT2 SOX4 SIX4 GTF2I BHLHE41 HOXB4 TCF4 ZKSCAN1 TCF7 MAF BHLHE40 JUN RELA EBF1 FLI1 JDP2 TCF7L2 RARB ETV7 CREB3L1 PBX1 ZSCAN4 SP3 THRA POU2F1 ZNF281 E2F4 ELK1 ZNF711 GRHL2 USF2 ETV6 HIVEP1 SP1 MZF1 IRX2 NFATC1 PKNOX1 CDC5L ARID3A PITX2 IRF3 PAX8 PRRX1 ZNF148 NR4A3 ZEB1 ELF5 ASCL2 ARNT STAT5A EPAS1 RELB ISL1 IKZF2 RUNX1 ARID5B THAP1 SPI1 ZBTB4 SREBF2 LHX6 HMBOX1 SOX17 MEF2D BARX2 RFX3 NPAS2 GATA3 POU2F3 MAFK SOX5 SMAD4 SREBF1 NR1H2 HLF DLX6 ETS1 MYCN TFAP2C KLF4 RARA FOXN3 YY1 RREB1 PLAG1 ATF6 ELF1 KLF8 ZNF8 ESRRA TEAD2 PKNOX2 FOXF1 KLF9 FOS ETV3 SRF TBX3 NR2F1 NFE2L1 MEIS3 PPARG DLX5 NFIL3 CREB5 NFE2L2 NFIA HEY1 E4F1 USF1 STAT2 HES1 REL ATF3 PURA MECOM MAFB MXI1 RFX7 TGIF1 EBF3 HLX RORA BCL6 HHEX MEF2C JUND CEBPB E2F5 ZNF524 ZBTB7A SOX13 LHX4 CLOCK DLX4 ZNF410 GABPA HIC2 ERG SNAI1 HOXA10 BACH1 FOXM1 TFAP2B

Column: media-2.pdf-2-Gene
Genes (19): MTRES1 NPR3 TAF8 ZNF395 SLC6A8 PRRC2B SLC4A1AP ZFP36L1 NRIP1 UPK1B RHOV TANC2 TIMP3 PIK3R1 MTSS2 RABIF NDRG1 SUPT5H PPP1R12C
